Gene lists read by software from the paper's tables and supplementary files (Rummagene). Names were converted to human gene symbols, whatever the organism studied; row order is not kept.

Genes (27): AJAP1 ATP8A2 CALB1 CATSPERT CCDC68 CRHBP DNASE1L3 ELAPOR1 EMCN GABRB1 GPM6A GRIK1 HLA-DQA1 IBSP IGF2BP1 KCNK10 LDB2 LGR5 LRP1B PRND SEMA3E SPOCK3 ST8SIA1 TEK TMEM156 TMEM88 TSHZ2
Column: pone.0102893.pdf-1-Gene

Paper: PMC4105481
